Source: Rummagene, which extracts columns of genes from supplementary tables. Genes are given as human symbols even where the study used another organism, and not in the table's order.

Genes (10): ADRB2, CHKB, CXCL11, FCER2, GAP43, INSRR, RELA, RUNX1T1, RUNX2, TP53
Column: medi-103-e37504.nxml-Table_1-Target

Genes (10): APP, BACE1, CCL2, CCND2, CXCL2, IL4R, ITGB2, KCNH2, NFKBIA, STAT3
Column: medi-103-e37504.nxml-Table_1-Target_1

Genes (10): BCL2, CTNNB1, CXCL10, CYCS, FASLG, IL2RA, MCL1, RB1, STAT1, TNF
Column: medi-103-e37504.nxml-Table_1-Target_2

Genes (8): BIRC5, CDK4, COL3A1, IL10RB, IL6R, RXRB, SELE, SPP1
Column: medi-103-e37504.nxml-Table_1-Target_3

Genes (109): AAGAB, ABCG2, ADIPOQ, ADRA1A, ADRA1B, ADRA1D, ADRA2A, ADRB1, ADRB2, APP, AR, BACE1, BAD, BAX, BCL2, BIRC5, CACNA2D1, CAMTA2, CAV1, CCL2, CCNB1, CCND1, CCND2, CDK1, CDK2, CDK4, CDK6, CDKN1A, CES1, CFLAR, CHI3L1, CHKB, CHRM1, CHRM2, CHRM3, CHRM4, CHRM5, CHRNA2, CLDN4, COL1A1, COL3A1, COL7A1, COLQ, CTNNA1, CTNNB1, CXCL10, CXCL11, CXCL2, CYCS, CYP19A1, DCAF5, DRD1, DRD2, EEF1E1, ELK1, FASLG, FCER2, FOS, G6PC1, GABRA1, GAP43, GJA1, GLP1R, HSD11B2, HSD3B1, HSD3B2, HSP90AA1, IGF2BP3, IL10RB, IL13RA1, IL2RA, IL4R, IL6R, INSRR, ITGB2, JUP, KCNH2, MCL1, MTTP, MYC, NFKBIA, NQO2, NR1I2, NR1I3, PCOLCE, PPP3CA, PRSS1, PSMD3, PSME3, RASSF1, RB1, RELA, RUNX1T1, RUNX2, RXRA, RXRB, SCN5A, SELE, SFN, SLC2A4, SLC6A2, SPP1, STAT1, STAT3, SULT1E1, TNF, TP53, TRPM2, XIAP
Column: medi-103-e37504-s001.xlsx-Sheet1-Unnamed_3

Paper: PMC10939542
